Paper: PMC9575740
Gene lists read by software from the paper's tables and supplementary files (Rummagene). Names were converted to human gene symbols, whatever the organism studied; row order is not kept.

Column: medi-101-e30916.nxml--Name
Caption: the protein interaction network map (Fig. 3). The obtained data were imported into Cytoscape 3.7.**2**  Result of core target network informationINSALBIL6VEGFATNFTP53MAPK1APPEGFRPTGS2
Genes (10): VEGFA EGFR ALB INS TNF APP TP53 PTGS2 MAPK1 IL6
